Source: Rummagene, which extracts columns of genes from supplementary tables. Genes are given as human symbols even where the study used another organism, and not in the table's order.

Genes (9): APOH CD36 CYP7A1 CYP8B1 FAS G6PC1 PCK2 SCD SREBF1
Column: main.nxml-Table_2-Gene

Paper: PMC10818206
